Paper: PMC9283834
Gene lists read by software from the paper's tables and supplementary files (Rummagene). Names were converted to human gene symbols, whatever the organism studied; row order is not kept.

Column: Table1.XLS-Sheet1-GPX4
Caption: Click here for additional data file
Genes (32): CASP1, GSDMC, SCAF11, PJVK, IL1B, IL18, NLRC4, CASP9, NLRP3, GZMB, CASP3, NLRP6, PRKACA, NOD1, TIRAP, GSDMA, NOD2, CASP4, GSDME, AIM2, NLRP1, PYCARD, NLRP7, NLRP2, TNF, GSDMD, CASP8, IL6, CASP6, PLCG1, CASP5, ELANE
